Gene lists read by software from the paper's tables and supplementary files (Rummagene). Names were converted to human gene symbols, whatever the organism studied; row order is not kept.

Genes (8): ATP5PF, F8, F7, F9, F2, F5, F10, F3
Column: NIHMS1895322-supplement-MMC2.xlsx-A-Progeny
Caption: mean in the absence of biased segregation (p = 0.1511, one sample t test, **Data S1F**)

Paper: PMC10247447
